Paper: PMC5083855
Source: Rummagene, which extracts columns of genes from supplementary tables. Genes are given as human symbols even where the study used another organism, and not in the table's order.

Column: fphys-07-00499.nxml--Gene
Caption: with LVH similar to that seen in HCM, and these are listed in Table **2**  Systemic diseases that present with secondary HCMGLAGAALAMP2AGLGBE1FXNDMPKRIT1PTPN11RAF1BRAFPRKAG21. AGPAT2 2. BSCL2 3. CAV1 4. PTRF
Genes (12): RIT1, GAA, GLA, AGL, PRKAG2, RAF1, BRAF, GBE1, LAMP2, DMPK, FXN, PTPN11
